Paper: PMC12333628
Gene lists read by software from the paper's tables and supplementary files (Rummagene). Names were converted to human gene symbols, whatever the organism studied; row order is not kept.

Column: jir-18-10533.nxml-Table_2-Gene_Name
Genes (8): LSM4, FUBP1, AGO1, ELAVL1, METTL3, FTO, GAPDH, DDX6
